Paper: PMC7880120
Gene lists read by software from the paper's tables and supplementary files (Rummagene). Names were converted to human gene symbols, whatever the organism studied; row order is not kept.

Column: jitc-2020-001646supp001.xlsx-S1-Unnamed_11
Genes (5): C2 C3 C4A C5 C6

Column: jitc-2020-001646supp001.xlsx-S2-Table-S2_Immunomodulators
Genes (57): ADORA2A ARG1 BTLA BTN3A1 BTN3A2 CD28 CD40 CD40LG CD70 CTLA4 CX3CL1 CXCL9 EDNRB ENTPD1 GZMA HLA-A HLA-B HLA-C HLA-DPA1 HLA-DPB1 HLA-DQA1 HLA-DQA2 HLA-DQB1 HLA-DQB2 HLA-DRA HLA-DRB1 HLA-DRB3 HLA-DRB4 HLA-DRB5 HMGB1 ICAM1 ICOS IDO1 IFNA1 IFNA2 IFNG IL10 IL13 IL1A IL1B IL2 IL4 KIR2DL1 KIR2DL2 KIR2DL3 LAG3 MICA MICB PRF1 SELP SLAMF7 TGFB1 TIGIT TLR4 TNF VEGFA VEGFB

Column: jitc-2020-001646supp001.xlsx-S2-Unnamed_1
Genes (78): ADORA2A ARG1 BTLA BTN3A1 BTN3A2 CCL5 CD27 CD274 CD276 CD28 CD40 CD40LG CD70 CD80 CTLA4 CX3CL1 CXCL10 CXCL9 EDNRB ENTPD1 GZMA HAVCR2 HLA-A HLA-B HLA-C HLA-DPA1 HLA-DPB1 HLA-DQA1 HLA-DQA2 HLA-DQB1 HLA-DQB2 HLA-DRA HLA-DRB1 HLA-DRB3 HLA-DRB4 HLA-DRB5 HMGB1 ICAM1 ICOS ICOSLG IDO1 IFNA1 IFNA2 IFNG IL10 IL12A IL13 IL1A IL1B IL2 IL2RA IL4 ITGB2 KIR2DL1 KIR2DL2 KIR2DL3 LAG3 MICA MICB PDCD1 PDCD1LG2 PRF1 SELP SLAMF7 TGFB1 TIGIT TLR4 TNF TNFRSF14 TNFRSF18 TNFRSF4 TNFRSF9 TNFSF4 TNFSF9 VEGFA VEGFB VSIR VTCN1

Column: jitc-2020-001646supp001.xlsx-S2-Unnamed_2
Genes (72): ADORA2A ARG1 BTLA BTN3A1 BTN3A2 CCL5 CD27 CD274 CD276 CD28 CD40 CD40LG CD70 CD80 CTLA4 CX3CL1 CXCL10 CXCL9 EDNRB ENTPD1 GZMA HLA-A HLA-B HLA-C HLA-DPA1 HLA-DPB1 HLA-DQA1 HLA-DQA2 HLA-DQB1 HLA-DQB2 HLA-DRA HLA-DRB1 HLA-DRB3 HLA-DRB4 HLA-DRB5 HMGB1 ICAM1 ICOS ICOSLG IDO1 IFNA1 IFNA2 IFNG IL10 IL13 IL1A IL1B IL2 IL2RA IL4 ITGB2 KIR2DL1 KIR2DL2 KIR2DL3 LAG3 MICA MICB PDCD1LG2 PRF1 SELP SLAMF7 TGFB1 TIGIT TLR4 TNF TNFRSF14 TNFRSF18 TNFRSF4 VEGFA VEGFB VSIR VTCN1

Column: jitc-2020-001646supp001.xlsx-S5-Table-S4_Spearman_correlation_analysis_of_the_24_m6A_regulators
Genes (21): ALKBH5 CBLL1 ELAVL1 FMR1 FTO HNRNPC IGF2BP2 IGF2BP3 LRPPRC METTL14 METTL3 RBM15 RBM15B RBMX VIRMA WTAP YTHDC2 YTHDF1 YTHDF2 YTHDF3 ZC3H13

Column: jitc-2020-001646supp001.xlsx-S5-Unnamed_1
Genes (22): ALKBH5 CBLL1 FMR1 FTO HNRNPA2B1 HNRNPC IGF2BP1 IGF2BP2 IGF2BP3 METTL14 METTL3 RBM15 RBM15B RBMX VIRMA WTAP YTHDC1 YTHDC2 YTHDF1 YTHDF2 YTHDF3 ZC3H13

Column: jitc-2020-001646supp001.xlsx-S7-Table-S6_Prognostic_analysis_of_299_m6A_phenotype-related_genes_using_a_univariate_Cox_regression_model
Genes (295): ACTBL2 ADAM7 ADGRF1 ADH4 ANGPTL8 ANKRD18B ANXA8 ANXA8L1 APOA1 APOA4 APOB APOC3 ARL14EPL ARL9 ARPP21 ARSI ART5 ASCL1 ASIC2 ASIC5 ATP6V0A4 BARX1 BCHE BFSP2 BMP7 BMPR1B BNC1 BNIP5 C11orf86 C14orf180 C19orf81 C1QL2 C20orf141 C9 CA10 CALCA CBS CCBE1 CCDC33 CCNA1 CCNO CD177 CD79A CDC50B CDH15 CDH17 CDK5R2 CGA CHRDL1 CHST4 CHST6 CIDEC CILP2 CKMT1B CLCNKA CLDN8 CLEC2L CLGN CLMP CNTN3 COL7A1 COLEC12 CPEB1 CPNE7 CRABP1 CREB3L1 CRP CRTAC1 CST5 CT45A10 CTNNA2 CYP26A1 CYP4A11 CYP4F3 DAPL1 DIRAS1 DNER DNTT DPYSL5 ELSPBP1 EPB41L4B EPN3 ERVV-2 ESRP1 ETV4 FA2H FAM133A FAM3B FAXC FGF9 FLNC FOLR3 FOXE1 FOXI1 FOXI2 FRMD5 FRMD7 FST FXYD4 GAD1 GALNT17 GATA4 GCGR GCKR GDF5 GDNF GGT6 GOLGA6L7 GRM4 GSDMC GYG2 HAO1 HCAR2 HCN2 HMGA2 HOXB13 HP HPR HS3ST3A1 HTR3A ICAM5 IGFBP1 IGFN1 IL11 IL1A IL20 IL20RA IL20RB INHBE INSRR ITIH4 ITPKA IVL KCNG1 KCNK15 KLC3 KLK1 KLRG2 KNG1 KRT17 KRT34 KRT7 KRT78 KRTAP2-3 L1CAM LBP LCN2 LHX9 LIPH LOC102723475 LRFN2 LRFN5 LRRN1 LYPD1 LYPD6 LYPD6B MAGEB2 MAGEC2 MAPK4 MARCHF10 MAT1A MBL2 MCIDAS MCOLN3 MELTF MFSD2A MFSD6L MMP13 MMP20 MTTP MUC13 MUC15 NDP NIPAL4 NKX2-2 NKX2-8 NKX3-2 NPC1L1 NPFFR2 NR0B2 NTNG1 NUDT11 NUPR2 NXPH2 ODAM ONECUT2 OTX1 PAEP PAH PAK5 PANX2 PCP4 PIK3C2G PLA2G3 PLA2G4F POPDC3 PPP1R1A PRR15 PRSS3 PSG4 PSG5 PVALB RAB27B RAB3B RAD51AP2 RBBP8NL REEP2 REG3G REN RGS20 RHBG RORB ROS1 RSPO4 RTL1 SAA1 SAA2 SAA2-SAA4 SAA4 SACK1A SACK1B SBSN SCEL SCGN SCNN1A SCNN1G SEMA3C SEMA3E SERPINA3 SERPINA5 SERPINB2 SERTM2 SHISA3 SHOX2 SIX4 SLC13A2 SLC13A3 SLC18A3 SLC38A3 SLC38A5 SLC4A9 SLC5A1 SLC8A2 SLC9A2 SLC9A4 SLPI SMPX SOX1 SPINK1 SPTBN2 SRPX2 STRA6 SYNGR3 SYT14 SYT3 TAGLN3 TCHH TENM3 TEX19 TFAP2C TFCP2L1 TFPI2 TGM1 TH TJP3 TLX1 TM4SF19 TMC5 TMEM151A TMEM213 TMEM61 TNNI3 TNNT1 TRNP1 TRPM8 TTR TUBB3 UBE2C UCHL1 UCN2 UGT1A8 UMODL1 UNC13C VSTM2L VTN WFDC10B WFDC12 WFDC3 WNT2 WNT7B XK XKR4 ZIC2 ZIC5 ZNF280A

Column: jitc-2020-001646supp001.xlsx-S7-Unnamed_1
Genes (294): ACTBL2 ADAM7 ADGRF1 ADH4 ANGPTL8 ANKRD18B ANXA8 ANXA8L1 APOA1 APOA4 APOB APOC3 ARL14EPL ARL9 ARPP21 ARSI ART5 ASCL1 ASIC2 ASIC5 ATP6V0A4 BARX1 BCHE BFSP2 BMP7 BMPR1B BNC1 BNIP5 C11orf86 C14orf180 C19orf81 C1QL2 C20orf141 C9 CA10 CALCA CBS CCBE1 CCDC33 CCNA1 CCNO CD177 CD79A CDC50B CDH15 CDH17 CDK5R2 CGA CHRDL1 CHST4 CHST6 CIDEC CILP2 CKMT1B CLCNKA CLDN8 CLEC2L CLGN CLMP CNTN3 COL7A1 COLEC12 CPEB1 CPNE7 CRABP1 CREB3L1 CRP CRTAC1 CST5 CT45A10 CTNNA2 CYP26A1 CYP4A11 CYP4F3 DAPL1 DIRAS1 DNER DNTT DPYSL5 ELSPBP1 EPB41L4B EPN3 ERVV-2 ESRP1 ETV4 FA2H FAM133A FAM3B FAXC FGF9 FLNC FOLR3 FOXE1 FOXI1 FOXI2 FRMD5 FRMD7 FST FXYD4 GAD1 GALNT17 GATA4 GCGR GCKR GDF5 GDNF GGT6 GOLGA6L7 GRM4 GSDMC GYG2 HAO1 HCAR2 HCN2 HMGA2 HOXB13 HP HPR HS3ST3A1 HTR3A ICAM5 IGFBP1 IGFN1 IL11 IL1A IL20 IL20RA IL20RB INHBE INSRR ITIH4 ITPKA IVL KCNG1 KCNK15 KLC3 KLK1 KLRG2 KNG1 KRT17 KRT34 KRT7 KRT78 KRTAP2-3 L1CAM LBP LCN2 LHX9 LIPH LOC102723475 LRFN2 LRFN5 LRRN1 LYPD1 LYPD6 LYPD6B MAGEB2 MAGEC2 MAPK4 MAT1A MBL2 MCIDAS MCOLN3 MELTF MFSD2A MFSD6L MMP13 MMP20 MTTP MUC13 MUC15 NDP NIPAL4 NKX2-2 NKX2-8 NKX3-2 NPC1L1 NPFFR2 NR0B2 NTNG1 NUDT11 NUPR2 NXPH2 ODAM ONECUT2 OTX1 PAEP PAH PAK5 PANX2 PCP4 PIK3C2G PLA2G3 PLA2G4F POPDC3 PPP1R1A PRR15 PRSS3 PSG4 PSG5 PVALB RAB27B RAB3B RAD51AP2 RBBP8NL REEP2 REG3G REN RGS20 RHBG RORB ROS1 RSPO4 RTL1 SAA1 SAA2 SAA2-SAA4 SAA4 SACK1A SACK1B SBSN SCEL SCGN SCNN1A SCNN1G SEMA3C SEMA3E SERPINA3 SERPINA5 SERPINB2 SERTM2 SHISA3 SHOX2 SIX4 SLC13A2 SLC13A3 SLC18A3 SLC38A3 SLC38A5 SLC4A9 SLC5A1 SLC8A2 SLC9A2 SLC9A4 SLPI SMPX SOX1 SPINK1 SPTBN2 SRPX2 STRA6 SYNGR3 SYT14 SYT3 TAGLN3 TCHH TENM3 TEX19 TFAP2C TFCP2L1 TFPI2 TGM1 TH TJP3 TLX1 TM4SF19 TMC5 TMEM151A TMEM213 TMEM61 TNNI3 TNNT1 TRNP1 TRPM8 TTR TUBB3 UBE2C UCHL1 UCN2 UGT1A8 UMODL1 UNC13C VSTM2L VTN WFDC10B WFDC12 WFDC3 WNT2 WNT7B XK XKR4 ZIC2 ZIC5 ZNF280A
